Source: Rummagene, which extracts columns of genes from supplementary tables. Genes are given as human symbols even where the study used another organism, and not in the table's order.

Genes (25): ALDH2, C1QA, C1QB, C1QC, C2, CD14, CD163, CFD, CST3, CYP1B1, CYP27A1, FCGR3A, FN1, FOLR2, FTH1, HAMP, IFI27, LYPD2, LYVE1, MARCO, MS4A7, PLTP, PSAP, TIMP1, VSIG4
Column: jciinsight-11-202383-s147.pdf-1-Cluster_0

Genes (24): ADAP2, ANXA4, BLVRB, BRI3, CALM3, CCL2, CSTB, CTSB, CTSD, CTSZ, DAB2, F13A1, FABP5, FTL, GLUL, IDH1, LGALS1, LGMN, NPL, RNASE1, S100A8, SPP1, STAB1, TTYH3
Column: jciinsight-11-202383-s147.pdf-1-Cluster_1

Genes (23): CCR7, CD3D, CD3E, CD3G, CD52, IL7R, LDHB, LTB, MAL, RPL10, RPL18, RPL3, RPL30, RPL32, RPL34, RPS12, RPS15A, RPS18, RPS27, RPS3, RPS8, RPSA, TCF7
Column: jciinsight-11-202383-s147.pdf-1-Cluster_2

Genes (23): ASPM, BIRC5, CDK1, CDKN3, CENPF, CEP55, CKS1B, H2AZ1, HMGB2, HMGN2, KPNA2, MKI67, NUSAP1, PCLAF, PTTG1, STMN1, TK1, TOP2A, TPX2, TUBA1B, TUBA1C, TUBB, TYMS
Column: jciinsight-11-202383-s147.pdf-1-Cluster_6

Genes (21): BCL2, CD2, CD3E, CD3G, CD40LG, CD52, CISH, CXCR4, DPP4, ETS1, IL32, IL7R, INPP4B, KLRB1, LTB, MYL12A, RCAN3, RORA, SOCS1, SPOCK2, SYNE2
Column: jciinsight-11-202383-s147.pdf-1-Cluster_7

Genes (25): AIF1, BLVRB, BRI3, C1QA, C1QB, C1QC, CLTA, CSTB, ENHO, FCGRT, FOLR2, FTH1, FTL, IFI27, LGALS3, NUPR1, PEPD, PRDX1, RNASE1, S100A11, S100A8, S100A9, SELENOP, SLC40A1, TSPO
Column: jciinsight-11-202383-s147.pdf-1-Cluster_8

Genes (24): ANXA2, APOC1, APOE, C1QB, CCL18, CCL2, CD55, CFD, CREG1, CST3, CTSB, CXCL16, ECM1, ENHO, F13A1, FCGR3A, FN1, LGALS1, LYZ, MSLN, RNASE1, S100A8, TGFBI, VMO1
Column: jciinsight-11-202383-s148.xlsx-Figure_5D-Figure_5D_Secreted_factor_DEGs_by_FN1_M_bar_plot

Genes (8): CD14, CD163, GATA6, HLA-DRA, LGMN, LYVE1, STAB1, TIMD4
Column: jciinsight-11-202383-s148.xlsx-Supplemental_Figure_3-Supplemental_Figure_3_Marker_gene_expression_by_cluster_and_group_box_plots_per-box_statistics

Paper: PMC13564072
